Gene lists read by software from the paper's tables and supplementary files (Rummagene). Names were converted to human gene symbols, whatever the organism studied; row order is not kept.

Genes (71): HOXA2, TIRAP, TTL, ABL1, PRDM16, HLF, MYC, CRLF2, DEK, RARA, MLLT3, CBFA2T3, BCL3, NUP98, CEBPD, MECOM, RPN1, CBFB, PBX1, FGFR3, HOXA10, ELL, FUS, ARHGAP26, LMO2, CEBPE, BCR, MRTFA, AFF1, CCND1, KIF3B, DCPS, BCL2, CEBPA, NPM1, NSD2, AFDN, MYH11, PML, GSTP1, CEBPG, ZCCHC7, HSP90AA1, NUP214, ERG, CBL, ID4, RUNX1, CREBBP, ZBTB16, BCL11B, HOXA13, ALK, MYO1F, TLX1, BCL9L, HOXA9, HOXA11, BCL6, RBM15, JAK2, KMT2A, SH3GL1, EPS15, TCF3, MLLT1, RALGPS1, ETV6, MALT1, RUNX1T1, PAX5
Column: supp_gad.262170.115_TableS1_Translocation_and_control_genes.xlsx-Translocations_gene_74_cont_100-translocation_gene
Caption: Supplemental Material

Genes (68): D2HGDH, ECPAS, DLST, GADD45A, GATAD2B, ARMCX4, GADL1, HS2ST1, FSCN2, H4C14, GFOD2, GALNT7, BAIAP2L1, ARID3A, GM2A, DCLK2, FKBP2, DAGLB, FAM120B, CRYL1, GTPBP2, ERAP2, RELCH, CA12, SLF2, DPY19L2, HECA, GZMB, WIPF1, CRHR1, HCRTR1, KATNBL1, EMC4, HOMER2, SND1, IARS1, CALHM6, FOXK1, FAM117A, C6orf120, EIF2AK4, HAT1, GIT1, CS, CAMSAP1, HSFX2, EP400, CYP1B1, SHANK3, E2F1, CAMTA1, NUP210, WASHC5, CTSF, GTF2E2, SH2B3, H3C15, NOL4L, CBX1, MAPK8IP3, KDM1B, CCBE1, LBH, QTGAL, FGD3, ICA1, ERP44, APC2
Column: supp_gad.262170.115_TableS1_Translocation_and_control_genes.xlsx-Translocations_gene_74_cont_100-control_gene1
Caption: Supplemental Material

Genes (70): D2HGDH, KCMF1, SVBP, FHL2, GALNT13, GINS3, KCNIP4, FAM32A, ARVCF, ERI3, FAM193A, DYM, DCAKD, H3C14, CACNA1A, CELF1, IFT172, FSD1, DENND1A, CTNNA1, YWHAE, HSPG2, DDX54, EIF4G3, DCSTAMP, PRORP, GCH1, GGA2, IGF2BP2, HECTD1, LIG3, CCDC69, IFI27, NCOR2, ENSA, EVL, ATG9B, IQSEC1, DDI1, KDM3B, GZMH, IFT52, CCDC60, DNAJC7, GADD45GIP1, EXOC6, BRD10, KIAA0319L, BCAR3, E4F1, HES2, GTF3A, ELMO1, ERCC5, GXYLT1, CTSW, SGTA, DCTD, CARD11, ARSG, CHLSN, FRAT2, HSD17B12, H4C15, TSC22D1, BCL11A, CACNA2D2, GBF1, GMIP, GTPBP6
Column: supp_gad.262170.115_TableS1_Translocation_and_control_genes.xlsx-Translocations_gene_74_cont_100-control_gene2
Caption: Supplemental Material

Genes (68): GLB1, BSN, DDB1, MAPK8IP3, DGKZ, B4GALNT4, GADD45B, AXIN1, ABTB3, CHLSN, HACE1, HSDL2, LRRFIP1, PRORP, CCND2, ASMT, CCDC149, GUCD1, TIMP2, GTF3C6, CCDC43, DEAF1, GNPTG, IGFBP7, SLC71A1, UBXN11, GINS4, RACK1, CTNNBL1, GALNTL6, ATP10A, CYRIB, FAU, GMPS, CD99, DYRK1A, ELMO1, CASZ1, CACNG4, GGACT, AGAP3, IFNL1, CDH13, CPPED1, FAF1, EPB41, CYC1, KDM1B, FTCD, HGFAC, CELF2, HBG2, CDC42BPB, KCNQ5, KIDINS220, TENT5A, H2BC26, FAM193A, CMTR1, ITGAE, KDSR, DENND5B, ERLIN1, EFNB1, H3-4, IFT80, IL2RA, DRG1
Column: supp_gad.262170.115_TableS1_Translocation_and_control_genes.xlsx-Translocations_gene_74_cont_100-control_gene3
Caption: Supplemental Material

Genes (68): DENND3, VAV2, EP300, HAUS6, KLHL5, GGT7, ERCC2, GHDC, FIS1, FUBP3, ERMP1, CREBBP, BGN, GNB4, GORASP1, FASTKD5, INPP5F, DNM2, VPS26C, KHDC1, CDC42BPB, GPS2, HHATL, GAP43, FAM135A, IKZF1, CGNL1, DHX37, EIF3H, CLCN7, BMP1, HARS1, IL13, HCAR1, KIF2A, LPCAT1, DALRD3, CD34, DGKG, DDX24, FXYD3, BAIAP2L1, DHX16, GON4L, CUL1, ERG, TMEM266, HUWE1, FBXW4, KHDRBS3, CCNDBP1, FLI1, KIAA0753, H4C16, RIPOR2, HLA-G, FNBP1, MICALL1, BMERB1, MEGF6, NFIC, HAUS5, CDH1, GLB1L, WASHC5, HIPK1, IMMT, CATSPERD
Column: supp_gad.262170.115_TableS1_Translocation_and_control_genes.xlsx-Translocations_gene_74_cont_100-control_gene4
Caption: Supplemental Material

Genes (71): KPNA1, GAREM1, IKZF2, GPR107, DDIT4, GP1BB, TAFA5, MDFIC, CYFIP2, MAP2K3, IL17B, GLS2, GABARAPL1, CDH1, EPB41, PGCKA1, KIAA0825, FOS, CHRNA7, GNB1, DKC1, VPS35L, CRYL1, LIMS1, GNB1L, DRC9, KTN1, CD9, KIAA0040, CCNJL, ESRRA, IPO9, DIRAS3, GTPBP6, BOK, HIPK3, GCN1, DIO1, KIAA0232, FARS2, DHX30, INTS8, DIS3L2, CLIP2, TTC7A, ARHGAP27, DLG4, HFE, SORL1, FAM13A, ETS1, CACNA2D2, BCAR3, HBS1L, HYAL3, GPR108, CRACD, IARS1, HCAR2, DYNLRB1, CEP164, FBXL5, HAUS4, PCGF3, EIF4G3, EXD3, CEBPG, FGD3, HPCA, GNPTAB, GABRD
Column: supp_gad.262170.115_TableS1_Translocation_and_control_genes.xlsx-Translocations_gene_74_cont_100-control_gene5
Caption: Supplemental Material

Genes (70): CACNA1A, DCAF5, IL27, SYK, HRH3, BANP, HNRNPC, DISC1, GNL3L, GPATCH8, PCGF3, IRF2, KIF13A, CHCHD7, PHRF1, EXT2, RCSD1, GBA3, BCOR, CDYL, HCAR3, ERG, DLST, CDH4, ARB2A, AREL1, GPAA1, HPDL, IPO11, CD99, GATAD1, LYN, DNAJC5, CEP89, CDH3, RAB11FIP3, JAM3, PNKD, CEP162, HOXB1, EPC1, LONP2, DNASE1L3, CLIC5, FTH1, FBXO42, CABLES1, CAPN3, NOL4L, H1-0, BSN, GRB10, GGTA1, TAMALIN, DKK1, DNAJC4, HEATR5A, KIAA0319L, DPP9, KPNA3, GNL1, CUX1, EAPP, FAAH, HDAC3, FGD5, IPO5, GAL3ST3, HYOU1, ICA1
Column: supp_gad.262170.115_TableS1_Translocation_and_control_genes.xlsx-Translocations_gene_74_cont_100-control_gene6
Caption: Supplemental Material

Genes (68): KATNA1, DNAJC8, FBRSL1, GLA, CERK, GAREM2, CASZ1, KPNA4, NRXN2, ELAPOR2, GABARAP, CAMK1D, DKK4, HELLS, SPMIP6, DNMT1, EBPL, MYO9B, GTF2I, FHL2, ITGA6, HSD11B2, CEP164, CLMP, FKBP5, KLF7, HOXB9, TAFA2, FAM120A, HLA-E, IPO7, XRCC6, DLC1, BIN1, HPS6, FNTA, TMEM266, HP1BP3, HEBP2, CHCHD6, SPNS3, IGF2BP2, HDGFL2, LPGAT1, PRKCZ, DPP7, JAK1, DAPK1, GHR, DENND5A, EPS15, ESYT2, CLN5, INHBB, GLE1, GRK6, GNPDA1, IDH3G, GPR162, IQCJ-SCHIP1, CACNA1C, CELF5, EHD1, FADS3, GPBP1, KIAA0753, ADGRG5, CYFIP1
Column: supp_gad.262170.115_TableS1_Translocation_and_control_genes.xlsx-Translocations_gene_74_cont_100-control_gene7
Caption: Supplemental Material

Genes (67): IQGAP1, GLRX, CLCN4, CELSR1, CAMSAP1, LRRC75A, FOXO1, IGFBP7, KLHDC10, KANSL3, HSD3B7, CLSTN2, ETFA, ITPR2, ACSF3, CACNA1A, CYTH3, GLYR1, DNMBP, GPBP1L1, PIK3CD, ERBIN, ZC3H3, GRWD1, FUBP1, FBN1, CHD4, FAM168A, KIAA1328, HSD17B11, IRX1, CAMSAP3, DRG1, ZFYVE28, DEPTOR, CYTH4, HECTD4, ANK1, DENND5A, DRAP1, GLIS3, DNMT3B, GPS1, GAS2L2, LCOR, COA5, HNRNPAB, HSD17B8, LRBA, FAM110A, ELN, POMGNT2, HELQ, HSPB7, IGSF8, HIF1AN, TMEM131L, ARAP1, CCDC85C, CEP89, KCMF1, HNRNPUL1, EDEM1, CACNA1D, RESF1, SPTLC2, FMNL3
Column: supp_gad.262170.115_TableS1_Translocation_and_control_genes.xlsx-Translocations_gene_74_cont_100-control_gene8
Caption: Supplemental Material

Genes (68): IRX5, FOXK2, RUBCN, SGSM2, PACSIN2, EXOC4, CACNA1C, HSPA2, DIAPH1, MDFIC, ENC1, PC, CHCHD6, COA6, EAPP, RUNX1, GCGR, GTF2F2, CCDC191, DGCR2, HSPG2, CHMP4B, GNAS, ELAVL1, ETS1, NECTIN1, GMPR, IPO5, CHST15, CDK11B, HACL2, HSPA1A, CARD11, FOXO3, CYRIB, LEMD3, GADD45A, IRAK3, ATP2B4, HNRNPUL2, LRPPRC, HSPA4, CAMTA1, HIGD1B, FAM131A, GLRA2, EIF2AK1, CRACD, G3BP1, NCOR2, DNAJC28, SLF2, COBL, HAUS5, KLF3, DUSP2, GLRX5, CLMN, GPATCH3, IHH, FBXL17, JAK2, CBS, KAT7, HERC5, DOCK3, GPSM3, KLHL7
Column: supp_gad.262170.115_TableS1_Translocation_and_control_genes.xlsx-Translocations_gene_74_cont_100-control_gene9
Caption: Supplemental Material

Genes (72): RIPOR2, BRD1, GFAP, H2AX, IRX6, IAH1, CORO7, LRRC8D, HIRA, ELF4, EIF2D, FUBP3, IPO7, GPC3, JMJD1C, CACNA2D4, DQX1, CLDN14, SHTN1, INO80E, HECTD3, GPKOW, ZNF787, CLPB, DTNB, KPNA6, HSPA1B, ENDOU, DIP2A, RPS10-NUDT3, MPRIP, HILPDA, ITGA6, CEP164, G3BP2, FBXO11, KCTD20, PCDHGA2, DOCK2, CHST12, EDF1, SLX9, HOXA5, CCND1, H6PD, COL4A1, ETV6, PRR12, HSPA6, SND1, CCDC3, EDARADD, GOLGA8A, KIAA0232, KIF13A, CHURC1-FNTB, IL11, LMBRD1, HERC6, KLHL12, CSTF2T, FAM171A2, CBFA2T3, CHID1, FOXP1, EBPL, GLT8D1, ECE1, HADHA, IARS1, FCHO2, GADD45GIP1
Column: supp_gad.262170.115_TableS1_Translocation_and_control_genes.xlsx-Translocations_gene_74_cont_100-control_gene10
Caption: Supplemental Material

Genes (69): FHIT, SH3PXD2A, FRMD4B, HNRNPM, LARP4, EIF2D, CHURC1-FNTB, IQGAP1, SANBR, TSC22D1, DOCK8, EGR1, HCFC1R1, SLC71A2, FAM3A, INPPL1, LRRC75A, SLC38A10, HAT1, HEMK1, GSDMB, FARS2, GALNT1, LARP1, GIPR, HCK, GOLGA8B, HSPB6, HLA-F, TNRC18, KDM1B, CEL, COL18A1, KANSL1L, H4C3, IK, CAMTA1, GMPR2, CHLSN, TOLLIP, COLEC12, DPYSL2, IZUMO1, FCHSD2, EPB42, CMTM4, DRC8, MIDEAS, GLUD2, HTT, LRRFIP2, GAS7, CYCS, IARS2, CLMN, EIF3L, CIITA, GPM6A, CLEC16A, KLF7, COL27A1, ITSN2, HOXA9, HSPG2, INHBB, AREL1, RAB11FIP3, EXT2, KPNA6
Column: supp_gad.262170.115_TableS1_Translocation_and_control_genes.xlsx-Translocations_gene_74_cont_100-control_gene11
Caption: Supplemental Material

Genes (69): CORO2B, LONP2, CLMN, HIVEP1, PTDSS2, IQGAP2, GARRE1, LPCAT1, RGS12, IRX1, FAM120A, HIPK3, IFRD1, KAT6A, FNDC3A, EIF3G, HOXB2, SSBP3, DYNC1H1, FBXW11, IGF1R, GPR107, JAK1, KLHDC10, KIAA1958, GNG10, IER5L, CTIF, FIG4, EIF3D, CTNNBL1, CLEC16A, CSMD2, GLI1, LARP4, HK2, HOXA1, LARP4B, IRF3, COMMD7, ILF2, DERL2, ELN, ADGRV1, CHADL, KCNAB2, CCNQ, LUC7L2, CLMP, HCST, RUNX3, SHISAL2A, GCSAML, GCN1, DPYSL3, GSTM3, HSPB6, CROCC, CARM1, ATF3, PCDHGA5, EIF4EBP2, FABP3, GSTK1, CD247, SORL1, GAB2, RIPOR3, KDM3B
Column: supp_gad.262170.115_TableS1_Translocation_and_control_genes.xlsx-Translocations_gene_74_cont_100-control_gene12
Caption: Supplemental Material

Genes (69): COPZ1, CLCF1, DOT1L, RRBP1, CDH1, HSPA1L, FAM186B, KDSR, DTD1, EIF2B3, KCNA7, LATS1, GALNT10, GDI2, IRF5, HOXA10, BIN1, CLTCL1, CCND3, LPCAT2, KDM5A, HSD17B10, LMF1, SYK, EIF4H, EEF2K, EMD, HNRNPC, CRTC1, HARBI1, AP2A2, GPR153, LY75, CYP19A1, IRX3, GNB5, FOXJ3, KDM2A, IMMT, DEPDC5, KAT6B, FKBP5, HMGA2, H1-4, IRAK3, MIGA2, CREBBP, GSN, NUMA1, FAM13B, KLHL7, FNIP1, CLPB, EMID1, FBXO6, DTX3L, ING4, FAM234B, HSPB9, INPP4A, GNL3, CPAMD8, EIF4EBP2, IZUMO4, H1-0, HMOX2, GRB14, KIF15, MEGF6
Column: supp_gad.262170.115_TableS1_Translocation_and_control_genes.xlsx-Translocations_gene_74_cont_100-control_gene13
Caption: Supplemental Material

Genes (67): HLA-A, KDM6A, EBNA1BP2, CLCNKA, FLT3, LPGAT1, DEPDC5, KATNBL1, GALNT2, CTIF, CTDP1, GOLGA1, PCDHGA6, FOXO3, ID4, ICAM3, KIF27, GPRIN1, EEFSEC, MIDEAS, MDFIC, GALNT7, IRF9, CYRIB, H2AZ1, COTL1, LEO1, CHST15, KCNK7, FCHO1, DPP9, EMC3, HBEGF, DAPK1, CPNE5, INSIG1, HOOK3, HTR1B, HVCN1, GRAMD4, KHDC1, EVA1B, GLO1, EIF4H, GRIA4, KCNJ9, KNTC1, ITGA6, IRX5, TSNARE1, KLHL18, EPG5, ANP32A, LHFPL2, INPP5B, ELAVL1, H2AC11, FOCAD, INTS8, HYAL3, HSD17B11, FGFRL1, ALKAL2, ENG, CNIH3, LY75-CD302, WHRN
Column: supp_gad.262170.115_TableS1_Translocation_and_control_genes.xlsx-Translocations_gene_74_cont_100-control_gene14
Caption: Supplemental Material

Genes (69): EMP1, CRKL, CLCNKB, WHRN, GRIN2C, EHMT1, DLGAP1, ZMIZ1, DHRSX, HUS1B, HSPA4, KCTD11, CLDN14, IDH3G, FAM209B, GATAD2B, SBNO2, IPO5, IDH3B, GRIK1, ABLIM1, EIF2B2, IRF2, LARP1B, ISL2, FREM1, PARP1, ITPR1, HSPBAP1, HDLBP, CRISPLD2, ELMO1, MED15, FRMD8, JOSD1, FKRP, EPHX1, SUSD6, H2AC13, DENND5A, GTF3C6, GOLM1, DNAH1, HAX1, ECPAS, KDM1B, GNA13, FBRSL1, RIPOR2, GARIN1A, IRGQ, MAMDC2, KPNA6, LIMA1, CORO2B, ZC3H3, FAM178B, GNAQ, HMBS, LRRC28, CYTH3, FOXP1, IGHMBP2, KCNK15, RTL8C, INPP5A, KLHL13, LMNB2, EXOC2
Column: supp_gad.262170.115_TableS1_Translocation_and_control_genes.xlsx-Translocations_gene_74_cont_100-control_gene15
Caption: Supplemental Material

Genes (66): IPO7, FRMD4B, DLG5, LMNB1, FZR1, LRRFIP2, FKBP5, PFKP, IER3, ICA1L, DNM1, GRIN3B, CUEDC1, IL23A, LANCL2, DGKD, MAN2B2, IL17RA, GAA, IFFO1, KDM3A, BLTP1, COL18A1, CS, MARF1, H2AC16, EP400, HM13, KARS1, COL6A1, FCAR, GNAI3, EVL, MAN1A1, IGLL1, GLB1, ITGA9, ADGRE2, SMARCC1, GPR107, TEX264, ISLR, FRY, TAF4, HS6ST1, HUWE1, GZF1, ISOC2, ITSN2, HOMEZ, ADGRG6, EPB41, ETS2, KCNAB2, EXOC8, CLMN, EXT1, LARP4, CHD4, DNAH3, KCNK16, ELMO1, KLHL2, DAPK2, GRIN3A, FBRS
Column: supp_gad.262170.115_TableS1_Translocation_and_control_genes.xlsx-Translocations_gene_74_cont_100-control_gene16
Caption: Supplemental Material

Genes (66): SMARCA4, COL5A1, GALNS, CILK1, CSRP1, GFI1, ISLR2, IER5L, FAM107B, IDI2, KAT2A, DENND11, MANBA, KDELR2, ENOPH1, FCGR3A, CCND3, LARP4B, FOXN3, DEPDC5, PIP4K2A, JAK1, FRYL, ERI3, SLX9, IQGAP1, GTF2F2, IL4R, KDM3B, GRM2, GAB2, GRM1, IARS1, FBXW5, ETS1, HARS2, COL9A3, GRB10, ECE1, GON4L, DLEC1, BRD4, IRGM, IGSF8, KCNS2, FCGR2B, RIC1, ADAR, RABL6, DNAH9, DNAH10, FLT3, PRKAR1B, ITPR1, CLTCL1, EWSR1, KLHL20, LRRC75A, IMPDH2, TENT5A, LMAN2L, DHRSX, H2AC17, HOXA5, GOLPH3, LY75
Column: supp_gad.262170.115_TableS1_Translocation_and_control_genes.xlsx-Translocations_gene_74_cont_100-control_gene17
Caption: Supplemental Material

Genes (65): MACF1, ARHGAP22, KIDINS220, GAB1, DGKG, GAPDH, KDM5B, GPBP1L1, FAM120C, CTDSP2, DRD2, RIPOR3, FAM193A, DOP1B, KLF3, HEATR5B, DOCK9, GTF3C1, GRM3, AP3D1, GRM6, KBTBD7, LMNB1, IL11RA, CPNE7, EXD3, COL5A1, DIP2A, KYNU, IFNGR2, MAP4K5, FCGR3B, KAT6B, IARS2, KHDC1L, RPS10-NUDT3, ETV6, GLI4, FOXP1, H3C1, IFT74, F11R, JARID2, IRAK3, PIEZO1, HAUS4, RAI1, JSRP1, IFT27, GATAD2B, PEDS1-UBE2V1, COL23A1, KCNH2, EWSR1, ING5, MAN1A2, GRB10, FCGR2C, KAT5, LIME1, HSD17B10, LATS1, DNAH2, PRKAR1B, DELE1
Column: supp_gad.262170.115_TableS1_Translocation_and_control_genes.xlsx-Translocations_gene_74_cont_100-control_gene18
Caption: Supplemental Material

Genes (69): FCRLA, MIGA2, WASHC5, IFT81, DOP1B, KPNA1, CORO2B, KDM4E, FBXW4, HECTD1, KHDC3L, GSE1, HAGH, LPIN2, F2R, PCDHGB2, GRM7, MAP3K1, KANK1, GABARAPL1, MAEA, CTNNA1, MAP7, GUCY2D, IPPK, EEPD1, IFRD1, FCRL6, TRIOBP, NIBAN1, KBTBD13, KLHL15, DLGAP4, KIAA1191, IREB2, CRB2, IDH3B, CTSB, DYSF, L3MBTL3, GPSM2, MAX, GTF2I, LOXL3, IKZF4, IRF1, LIMA1, TCOF1, GYPC, GALK2, IFITM5, LMTK2, H3C10, FRMD4B, GPATCH8, KAT8, GNB2, IKBKB, INPP5A, F11R, HEBP2, HACL2, DIP2C, KATNBL1, GOLGA3, EXT2, ENPP6, NIBAN2, PI4KA
Column: supp_gad.262170.115_TableS1_Translocation_and_control_genes.xlsx-Translocations_gene_74_cont_100-control_gene19
Caption: Supplemental Material

Genes (66): CXCR5, GLA, CPNE5, HAS3, FAM124B, IMPDH1, ARAP1, HADHB, GAB2, KLHL6, FAM120A, CTNNBL1, CRACR2A, KCNA7, HCRTR1, RETREG1, HLA-A, IRS2, LRRC8D, GPX1, YY1, IL6R, GTF2I, IGF2BP2, RNF123, FGD3, KPNA3, MAP3K4, HIP1, EEPD1, GBE1, IFT88, DCTD, H2AC18, DOP1B, L3MBTL4, FANCA, IL2RG, HSD17B12, LPCAT3, KCNN4, FGFBP2, HERPUD1, DLGAP2, KLHDC7A, KLLN, LRR1, RIPOR3, EBF3, MAPK14, IFNL1, GUCY1A2, IL10RA, FAM178B, PREX1, TSNARE1, ITGA6, IRF3, PNPLA7, CCNY, KLF6, GRAMD4, KDM1B, KDM3B, KIAA0319L, EPHB1
Column: supp_gad.262170.115_TableS1_Translocation_and_control_genes.xlsx-Translocations_gene_74_cont_100-control_gene20
Caption: Supplemental Material

Genes (64): GUCY2C, DNMT3A, FGD5, HLA-DQA1, HUWE1, ITGAX, ADGRL1, CRACR2A, IFNL3, FOXK1, GIGYF2, ENTREP2, MAPRE2, CYRIB, ECPAS, LUZP1, KLK14, IFT80, ELP1, FGD3, HHATL, LDHA, JTB, DDX23, KAT6A, RUBCN, AFG1L, IL17RC, ARHGEF17, HEMK1, HLA-DRB1, INO80E, GLRX5, DPYSL2, MACROD1, HBP1, FLT3, MGRN1, FAM168B, LATS1, MAP3K7, LCMT2, EP400, CYGB, KTN1, FAM178B, DNAH10, ADD1, GPATCH8, HIRA, CRISPLD2, LRRC37B, EDAR, GRAP, IMPA2, LRTOMT, KIAA2013, KDM3B, FKBP1A, FAM184B, KCNK4, H2AC19, GPX4, IGFBP7
Column: supp_gad.262170.115_TableS1_Translocation_and_control_genes.xlsx-Translocations_gene_74_cont_100-control_gene21
Caption: Supplemental Material

Genes (62): GALNS, PRORP, EPN2, JUN, IGFALS, TOP1MT, GPBP1, LAMC1, RIPOR2, HK2, IMPDH2, HOMER3, FLYWCH1, KDM5B, FOXP4, ERN1, FARP1, PCDHGB5, LURAP1, FDFT1, MAP4K5, HDAC5, LEPROT, IMMT, CYRIA, HOOK2, GRINA, CYP26B1, ANK1, GLT8D1, INPPL1, H2AC20, CORO7-PAM16, KNCN, KLHL21, DEF6, KBTBD11, GNA12, USP22, ABLIM1, KCNS2, LSG1, ICA1, IKZF1, HDHD2, IL1RAP, EEFSEC, CABIN1, LCOR, GUCY2F, LATS2, SUSD6, LYRM4, DNAH2, EFHD1, KCTD20, GALNT10, HTT, INPP5B, HLA-DRB5, DAPK2, GLCCI1
Column: supp_gad.262170.115_TableS1_Translocation_and_control_genes.xlsx-Translocations_gene_74_cont_100-control_gene22
Caption: Supplemental Material

Genes (61): HYI, LZTFL1, IGF1R, FKBP5, EP400, INTS3, LETMD1, EFR3B, IPO5, GDPD5, LCLAT1, KRT13, CRACD, INPP5D, LUZP1, HMGN4, LCMT1, PCDHGB3, MANBAL, KCNK5, FKBP1A, FOXK2, IPO4, MAP7, KDELR1, HR, GULP1, DAP, KISS1R, DIP2C, MBTD1, H1-10, VGLL4, DBNDD1, DOCK2, GNL3, SYNGR1, KDM1A, GLOD5, HTT, SEC16A, ITGB7, KRI1, PRKCZ, LARP4B, IGF2BP2, FER1L6, EVA1C, EEPD1, GPR107, HDGFL2, GOLGA4, HEXB, SPIDR, FUS, ELMO1, DYNLL1, LMBRD1, INO80D, GPSM1, FANCC
Column: supp_gad.262170.115_TableS1_Translocation_and_control_genes.xlsx-Translocations_gene_74_cont_100-control_gene23
Caption: Supplemental Material

Genes (60): KIT, HSDL2, NIPSNAP2, LCP2, DYNLRB1, EFR3B, HECW2, GPATCH2, SPTBN1, FLT1, IL17C, GATC, HS1BP3, KLHDC7A, FANK1, HSBP1, NOTCH1, IRF2, ERI3, MAPK9, KDM3A, GRB10, SLC71A1, ISOC2, PRR5, JTB, LATS2, KRT17, SLC6A6, HYAL1, FOXN3, EVC, FNDC9, HCST, MCTP2, RALB, LONP2, LEF1, FNBP1, ITPRIPL2, DMPK, INTS2, IQCJ-SCHIP1, IFT122, IQGAP1, EPB41L1, BRF1, IGF2BP2, ICAM4, LAG3, MBNL3, GALNT6, KLF4, KCTD10, PCDHGB7, WASHC5, DLG5, IPO7, GNB1L, MAGT1
Column: supp_gad.262170.115_TableS1_Translocation_and_control_genes.xlsx-Translocations_gene_74_cont_100-control_gene24
Caption: Supplemental Material

Genes (66): AHDC1, KIAA0930, MED12L, ARRB1, GPD2, FOLR2, MAMDC2, GLOD4, FRMD3, ITGA2B, IFRD2, GCN1, FOXN3, MBTD1, FGD4, LHFPL2, IFITM10, KLHDC3, IBA57, DMWD, SNED1, NIPSNAP2, DPYSL3, IDI1, IGF1R, HIGD2A, ITCH, ENPP6, EIF3B, HUWE1, MACF1, GZF1, INTS4, HEPH, KIF3C, LRBA, GOLGA3, LEPR, JMJD6, FAM193A, HIF1A, IL32, LATS1, KLF4, LEPROTL1, HS6ST1, LRCH1, ISY1, LRRC59, EPHB2, IQGAP1, DLGAP2, PRORP, KDM5B, NBEAL2, KLK1, LCP2, KRT19, LDLRAD2, GTF3C1, IL12RB2, GNL1, EVC2, JMJD1C, MAPKAPK5, MINDY4
Column: supp_gad.262170.115_TableS1_Translocation_and_control_genes.xlsx-Translocations_gene_74_cont_100-control_gene25
Caption: Supplemental Material

Genes (64): MED20, MBD2, ABHD2, IGLON5, LGR4, ITGA9, MED13, ITGAL, KCNE3, GRID2IP, FBXW4, HDAC5, DPYSL4, RTL6, HIPK1, IGFLR1, EIF3L, KLK14, ING2, LRPPRC, IFFO2, ICOSLG, TNRC18, CHID1, GLYR1, GOT2, ADGRA3, INPP4A, PCDHGA6, KRT81, MCTP2, KAT6A, HLA-B, FOXP1, GABRB3, MAP4, KAT5, MAP1LC3B, KRTCAP2, KIF9, LCP1, ITPR1, MINDY4, MAX, FGGY, EVC, HEPHL1, FSCN3, DNAH10, ICA1, CRACD, ESRRB, MAGED1, INTS7, GOLGA8B, ECPAS, FAM222B, LIMA1, LAMTOR1, IRAK3, LRCH3, H3-3A, INF2, HIP1
Column: supp_gad.262170.115_TableS1_Translocation_and_control_genes.xlsx-Translocations_gene_74_cont_100-control_gene26
Caption: Supplemental Material

Genes (64): POLR1D, IL3RA, ITPR1, BICRA, DNAH17, MED13L, KRT86, FGD3, HMGN3, EIF4EBP1, CCNY, INSIG1, MAP4K4, KIT, HIRA, MCM4, LAMTOR4, KCNAB2, KCNMB1, HAUS7, LIMA1, KDM4A, FST, KLHDC4, LAMTOR1, TUBGCP2, PLEC, GARNL3, IRF2BP1, INPP5B, KNCN, MBTPS1, GPR75-ASB3, FRMD4B, ECPAS, ITSN2, HHIP, ME2, LHFPL6, LIMD1, KDM6B, LRRFIP2, GOT2, CHST11, JAK1, FAM227A, GFOD1, GOLT1A, LGALS3BP, LMNB1, INTU, IGF2BP2, DUSP8, IDUA, HDC, GAK, MED9, GPI, HLA-C, IL17REL, EVC2, IRX5, FA2H, CFAP97
Column: supp_gad.262170.115_TableS1_Translocation_and_control_genes.xlsx-Translocations_gene_74_cont_100-control_gene27
Caption: Supplemental Material

Genes (62): MATCAP1, ISCU, FARP2, ADGRE2, KDM5C, METTL21A, FAM171A1, HTT, FMNL2, KLHL22, MAPK9, INPP5E, INF2, KRT17, FGD5, IQGAP1, KCTD21, LY75, HEBP1, LAMTOR4, EPS8L1, LY96, GRIK5, GAB2, MED28, PYGB, DGKZ, ACTN4, HS1BP3, IL9R, KIF2A, GP6, DNAH2, RBM6, IZUMO4, LMBR1L, SYK, HHLA2, GLI3, IFT140, LGALS1, KDM1A, LIMA1, KANSL1, HNRNPC, IRF2BPL, LUZP1, MCCC1, PCDHGB4, IPMK, BLTP1, IP6K1, HLA-DRB1, MECOM, MEF2C, LIMCH1, TOGARAM2, GSK3B, HDAC1, JARID2, LIMS1, HMG20B
Column: supp_gad.262170.115_TableS1_Translocation_and_control_genes.xlsx-Translocations_gene_74_cont_100-control_gene28
Caption: Supplemental Material

Genes (66): HNRNPR, GLB1, HSPB1, KRT19, KAZALD1, INPP5J, HDLBP, MAPKAP1, FOXK2, INTS1, MEIS1, KIT, LY75-CD302, KIAA2013, LIN52, GTF3C1, SUSD6, PEPD, REXO1, HEXA, HLA-DQA1, KAT6B, IRF2, ANXA6, MAGEA1, LMNB1, IQCE, LEFTY2, MEST, JMJD7, IGF1R, PACS1, PUDP, QTMAN, LPCAT3, FAM222A, KCTD7, CORO7, HDC, EXOC3L4, ITGB3BP, PCDHGB6, MAGEF1, ISG15, EZR, PDS5A, FAM184B, FNIP2, MAPK9, GPR157, GLT1D1, GDF3, KIAA0040, LIMS1, KDM3A, HMCN1, MCCC2, KPNA2, LBH, METTL22, FBLN5, DYSF, LYRM4, MED12L, IQGAP2, KIDINS220
Column: supp_gad.262170.115_TableS1_Translocation_and_control_genes.xlsx-Translocations_gene_74_cont_100-control_gene29
Caption: Supplemental Material

Genes (62): MLEC, GNA14, GDPGP1, LONP2, METTL2A, KDELR3, JMJD7-PLA2G4B, IL16, MINDY4, ITIH1, KLHL9, KTN1, MAN1A2, ARHGEF18, KLF16, MAP2K5, HLA-DPA1, GPM6B, KLHL15, EFR3B, LIG1, MYO18A, CPT1A, KCNH2, ID1, LUZP1, KLC1, KDM5B, MAGEA10, MANF, LPIN2, F11R, FAM120A, GPR55, MAGED2, PLXNB2, KCNE5, GAS7, HACE1, LIN54, MAPRE3, FBLN1, GPATCH8, HP1BP3, LAMTOR5, IQSEC3, MFSD6, HPSE2, ITPKB, SAXO6, KDM4C, ISYNA1, PCDHGA5, LILRA4, KRT81, MED13, ITPR1, PPP6R3, PIP5K1C, F7, KIAA0319L, HEBP1
Column: supp_gad.262170.115_TableS1_Translocation_and_control_genes.xlsx-Translocations_gene_74_cont_100-control_gene30
Caption: Supplemental Material

Genes (65): CRACD, KPNA2, MPL, LAMP2, FARP1, MANBA, GPR107, JMJD4, LIMK2, TPCN2, RUBCN, KDM7A, JAK1, ITIH3, GIMAP4, ITPR3, HDAC1, LRBA, DIAPH1, INTS1, KLHL21, CPNE2, LMNTD1, HLA-DRB1, HEXA, LETMD1, H6PD, ST6GAL1, LYRM4, LPIN2, SPIDR, HELZ, MED1, KCTD5, KRT86, KIT, MANF, LUZP1, PCDHGA7, SACK1H, MLF2, MED14, LIN9, EPAS1, GRAMD2B, HERC2, MAGEA12, GNG12, GUCA1B, FYCO1, MIB1, MBD2, ZMIZ1, FAM117A, KCNF1, FBN3, MAP3K5, JRK, KLHL6, ID3, METTL2B, HNRNPUL2, LRRC8D, INPP4A, HPRT1
Column: supp_gad.262170.115_TableS1_Translocation_and_control_genes.xlsx-Translocations_gene_74_cont_100-control_gene31
Caption: Supplemental Material

Paper: PMC4511214 (part 1 of 3)
